Paper: PMC11766241
Source: Rummagene, which extracts columns of genes from supplementary tables. Genes are given as human symbols even where the study used another organism, and not in the table's order.

Column: ijms-26-00740.nxml-Table_5-N
Genes (6): BLK KCNJ11 PAX4 PDX1 WFS1 ZFP57
